Paper: PMC8994496
Gene lists read by software from the paper's tables and supplementary files (Rummagene). Names were converted to human gene symbols, whatever the organism studied; row order is not kept.

Column: peerj-10-13150-s003.docx-0-Gene_Name
Caption: data. Four housekeeping genes were selected: UXT, MRPL39, CLN3 and TOP2B. The primer sequences (**Table S1**)  Sequence of the primers used in qPCR experiments.The sequence of the primers was designed using the Primer 3 software  Click here for additional data file
Genes (8): CLN3 SMAD7 UXT FOS MRPL39 TOP2B ATF3 CEBPD

Column: peerj-10-13150-s002.xlsx-1-Main_regulators_DEG_LT-Main_common_regulators_of_the_DEG_targeted_by_the_key_over-represented_cis-modules_in_the_LT
Caption: both the LT and ST. They mainly refer to DNA-binding and transcription regulator activity (**Supplemental Dataset**)  Interaction networks and identification of regulators and mains targets of DEG  Click here for additional data file
Genes (15): APP MAPK14 EGF HIF1A TGFB1 SIRT1 TNF IFNG MAPK1 IL1B AKT1 NOTCH1 MAPK8 VEGFA INS

Column: peerj-10-13150-s002.xlsx-2-Main_Targets_DEG_LT-Main_common_targets_of_the_DEG_targeted_by_the_key_over-represented_cis-modules_in_the_LT
Genes (43): ICAM1 NFKBIA VEGFA CEBPB BGLAP SOD2 COL3A1 PLAU CXCL8 HIF1A PTEN BCL2L1 TNF PTGS2 CDH1 MMP3 CCN2 PDX1 FN1 TP53 BCL2 TIMP1 MMP2 IL1B SLC2A4 CCL2 IL13 TLR4 VCAM1 SELE IL6 MMP9 TWIST1 PLAUR ERBB2 IL10 SPP1 VEGFC PPARG APP CCND1 MMP13 CDKN1A

Column: peerj-10-13150-s002.xlsx-3-Main_regulators_DEG_ST-Main_common_regulators_of_the_DEG_targeted_by_the_key_over-represented_cis-modules_in_the_ST
Genes (11): IL1B INS TGFB1 MAPK14 IL6 HIF1A EGF IFNG TNF MAPK1 AKT1

Column: peerj-10-13150-s002.xlsx-4-Main_Targets_DEG_ST-Main_common_targets_of_the_DEG_targeted_by_the_key_over-represented_cis-modules_in_the_ST
Genes (41): COL3A1 ERBB2 SERPINE1 BCL2 ACTA2 PENK BGLAP FN1 MYOG PPARG BBC3 PCNA PTGS2 VCAM1 SELE ICAM1 MMP9 ACAN TGFB1 IL1B HIF1A BAX CCNE1 MPZ SLC2A4 TLR4 NOS2 CXCL8 MMP2 CTNNB1 TF NFE2L2 MYD88 RUNX2 VEGFA CDKN1A FLT1 IL6 CCND1 MYC TP53

Column: peerj-10-13150-s002.xlsx-5Main_Regulators_DEG_9commonmod-Main_common_regulators_of_DEG_targeted_by_the_9_cis-modules_common_to_LT_and_ST
Genes (15): AKT1 TGFB1 EGF IL6 NOTCH1 INS IFNG MAPK14 MAPK1 HIF1A TNF APP IL1B MAPK8 VEGFA

Column: peerj-10-13150-s002.xlsx-6-Main_Targets_DEG_9commonmod-Main_common_targets_of_DEG_targeted_by_the_9_cis-modules_common_to_LT_and_ST
Genes (28): MMP3 NFE2L2 ERBB2 MYOG PLAU PLAUR ICAM1 CCNE1 SLC2A4 VEGFA FN1 SELE BGLAP MPZ IL6 CEBPB BCL2 PCNA PENK BAX SERPINE1 MMP2 TLR4 TF PPARG COL3A1 CDKN1A ACAN

Column: peerj-10-13150-s004.docx-0-Symbol
Caption: transcripts in the LT (including 43 up- and 24 downregulated transcripts; P < 0.1, **Table S2**)  Differential genes in response to stress in the Longisssimus thoracis (LT) muscle and Semitendinosus (ST) muscle in stressed cows compared to controls.Differential expression was computed on the GSE119912 using the LIMMA method with a Benjamini–Hochberg (BH) multiple testing correction. Genes for which 80% were differential probes at the adjusted p-value BH<10% were retained  Click here for additional data file
Genes (53): MED23 PLD1 SLC2A8 RGS2 XYLT2 THBS1 GADD45A PFKFB3 PMP22 ABRA RAB3IL1 ZNF750 ACOT11 HES1 ADAMTS9 GPAM MYLK4 IFRD1 CYP1A1 MYOD1 CEBPB DNAJB4 PIGM CXCR6 LCAT HEYL ATL2 LEAP2 SLC16A6 FOS MUSK PGF ATP1B1 SLC2A3 SLC25A25 MYOG ADRB2 SORBS1 SDC4 CEBPD ETS2 NME6 GLUL CDIPT IDS SMAD7 PDK4 SPOCK2 HYAL2 TREM1 SERPINE1 TUBB6 DFFB

Column: peerj-10-13150-s004.docx-0-Gene_Name
Genes (69): NME6 CEBPD IDS FOS CXCR6 GLUL LCAT MYF6 CYP1A1 LEAP2 RGS2 ITGAE SORBS1 IFRD1 SLC2A8 HYAL2 DFFB HES6 SPOCK2 THBS1 DLL4 PDPR SLC16A6 ATL2 MED23 SLC2A3 XYLT2 MUSK NOL6 DNAJB4 PIGM YWHAZ ACOT11 LRP4 HES1 ADAMTS9 CEBPB IMP3 PGF IL16 MYLK4 GPAM SLC25A25 GADD45A RAB3IL1 PPP3CA ATP1B1 CDIPT ATF3 ADRB2 MYOD1 ZNF750 MYL5 PMP22 TUBB6 TREM1 SERPINE1 PDK4 ABRA SDC4 MYOG ETS2 HEYL GEM PITPNM2 PFKFB3 HSPB1 SMAD7 PLD1

Column: peerj-10-13150-s001.xlsx-Resume-Transcriptome_profiling_of_stress_response_in_cows
Caption: through Gene Ontology (GO) term enrichment compared to the background list of the microarray (**Data S1**)  Gene Ontology (GO) term enrichment of the DEG compared to the background list of the microarray  Click here for additional data file
Genes (62): SDC4 HSPB1 LRP4 PFKFB3 PLD1 DLL4 HES1 IFRD1 MED23 ABRA ACOT11 TUBB6 SLC2A3 PITPNM2 CDIPT GADD45A FOS RAB3IL1 SLC25A25 CEBPD ATL2 SERPINE1 YWHAZ NME6 MUSK DFFB HEYL GEM IL16 MYL5 LCAT ADRB2 HES6 PGF SPOCK2 LEAP2 SMAD7 IMP3 PDK4 MYOD1 CXCR6 ATF3 IDS PIGM PMP22 XYLT2 GPAM MYF6 ATP1B1 PDPR ETS2 SORBS1 DNAJB4 RGS2 THBS1 GLUL NOL6 CEBPB TREM1 ITGAE MYOG SLC16A6

Column: peerj-10-13150-s001.xlsx-Resume-Unnamed_4
Genes (31): RGS2 PDK4 GEM ETS2 HES6 MYLK4 SDC4 PFKFB3 ATF3 SPOCK2 HYAL2 SMAD7 MYOG LCAT PMP22 CYP1A1 ABRA ATL2 ADAMTS9 SORBS1 IFRD1 PGF FOS HEYL TUBB6 GADD45A CEBPD ZNF750 SLC2A8 LRP4 SLC16A6

Column: peerj-10-13150-s001.xlsx-Resume-Unnamed_8
Genes (2316): PPIF ANXA1 PLAT EIF4A2 PLN CACNA1B ACTN1 PGPEP1 NAXE PTGES COX7C CRADD HSD17B10 FAS ZNF547 ATP2A2 NDUFB2 SNCA TNNT1 MYBPH UQCRC1 CHAD EIF3H RAB15 UGP2 GLT8D1 PEBP4 PPP3R1 PSMC3 KDM1B CEBPD MYOG DNAJC21 CAPN7 IL4R MPPED2 TXNIP RASL12 HSPB8 RPS29 PPARD PECAM1 MX1 RAB3B DICER1 EEF1A2 GPR173 SIGMAR1 PFKFB2 MFNG CAPZA2 ECHS1 ITGB3 NDUFS5 BTF3 AARS1 USP25 FZD8 SLC35A2 IDH1 PSME2 S100A7 RPS25 MRPL15 PSMB1 ACAD11 SLC2A8 MB COLGALT1 AK1 PCBP1 ADIPOQ VIM DNAJC9 COL9A3 TUBB2A SIRT1 SDHA GPA33 ECI2 DDOST HIBADH MYO18B BRF2 CAD COL1A2 SAFB2 KAT2B PYGM SCAMP2 ATP5F1C COX7B DHRS12 SLC35E3 MMUT COL8A1 THAP11 ARHGAP22 TRMU LTBP2 GJB1 GPD2 CLMP COPS7A CHRNB1 SREBF2 GDF2 CNN3 OS9 BASP1 SAE1 PPARG MYO10 PNRC1 SMAD7 SGCB SEMA4A SEPHS1 SIRPA EPN2 NOLC1 ATP5MC2 RPL35A CRHR1 NOS3 ASAP1 PIK3R2 ACVRL1 MT-ND3 ABLIM3 LNPEP PPRC1 NDUFS4 MYO19 KHDRBS3 GPAM CREB1 CASP8AP2 ABCB7 TRIM65 AEBP2 MRPL17 PAFAH1B2 KDM4B MYH8 RAB33B RPL12 JMJD6 CDH5 EIF3G PRTN3 ACADL SLC35A3 CYB561 TIMM17A HNRNPH1 NDUFB11 PNN H3-3B CDCA3 EWSR1 IL16 CLEC11A NACA ITGB1BP2 POLD2 USP40 NDUFA13 RNH1 CALM1 GPT TMEM176A ARPC5L SDHB NBR1 FADS3 MYBPC1 UQCRB BMPR1B LOXL2 C1QC ACAT1 APEX1 MANBA ABRA NDUFB10 RNF130 RPS10 MT-ATP8 NPY1R GPC1 HDAC2 SLC25A21 DNAJB6 ACOX1 GOT1 PDGFB DGAT1 NUP35 ABCG1 NDUFS3 IQSEC1 STBD1 TMEM134 ALAS1 JCHAIN CA7 COLEC12 FKBP9 PRKAB2 CASP3 HBZ SCYL1 ELN CCR5 TMT1A TACC2 HSPA6 TSEN34 NUP160 HNRNPK FAU CERCAM ALG9 SYNCRIP SPOCD1 VHL CALM2 HMMR B4GALT3 AKT1S1 DHRS4 NDUFA5 MYH11 CDC20 DNAJB13 DLL4 RPL29 TARS1 CYB5B CCS BMP4 TNFRSF1B SOX7 COX5B CASQ1 GFAP CCDC47 FADS1 AK5 SLC29A1 HSPA4 GOSR1 ANXA5 POMT1 MLXIP CAPN10 PLAUR ADAMTS9 ENG PPP3CB CAPZA1 UBE2A NAPEPLD U2AF2 HSPB6 ATP2C1 GGTA1 SGCG ACVR2B CTSL P4HA2 ATE1 PYCR1 CAPN2 EIF3D PODXL UGDH PDLIM4 ST6GAL2 IL2RA MYO1C MYF5 ADCY3 MEF2A ATP5PB CYP2D6 TP73 MYD88 PLA2G12A ATPAF1 INHBA ALG2 DAGLB OGFOD1 CCT8 ACOT2 TRAF6 DUSP15 NSD2 BTBD1 VDAC2 NANP DCPS LPL DRP2 JAML TOM1 GLUL CACNB1 SLK GPD1 NUP210 SLC8A2 EIF3L FIS1 GCNT1 ASPH TTLL3 RPL13 RPS20 MAPT PTGR3 HYAL1 ADRB2 FBLN1 MPDZ SHMT2 RARG ARNT VPS28 RPL10A MYL1 SGCA KLF3 CALB2 ITGB7 LIMD2 PSME4 SMARCA2 PDLIM1 NDUFB1 XPO7 PICALM PSMB5 COL18A1 NOP53 CLIC1 CILP JMJD4 DSTYK DNAJB5 SMAD3 RPS2 CDK6 CCT2 EIF4E3 ST3GAL2 YWHAE JAG2 SSPN FRZB TUBB6 HSP90AB1 TFB2M ARL6IP4 SPAG7 ACADVL COL3A1 DNAJC18 NOTCH1 CRYL1 INHA NDUFS6 PRKAA2 UBE2C HSPBAP1 HSPA1A MVK HSPA14 E2F6 TTN MT-ND1 UBR2 VCAN CABP2 ITPR3 ALCAM CDH22 CDH3 MYL3 CYB5R4 ETS2 OGN CTNNB1 FBXL7 PSEN2 CGREF1 PAOX EIF2B4 VEGFB TNFRSF1A MT-ND6 RBSN AOX1 SMYD2 ICA1 GPBAR1 LRP4 PTPRC CAPG SLC25A1 FBXO4 PLXNA2 MYO1B MYL12B UBE2D1 NDUFB3 ITGB2 RPL19 SCP2 DNAJB4 PPARGC1A G6PC3 SRSF7 FGFR1 MED4 GADD45A PIP5K1C RPL27A ST8SIA1 APOE GTF2H5 ITGB5 RAD54L GAL3ST2 CHST10 ENO3 NQO1 MRPL2 STAT5B GALNT14 CBR4 MYH10 ALPL TSC22D3 STARD8 NDUFA1 PCM1 RPL23 NDUFC2 UFC1 PGAM2 ALDH9A1 F11R ITM2B SACS ECE1 TSPO GAP43 LOXL1 ANPEP CRYBA4 SLC2A12 LDHA BRCA1 AACS RASA3 IMPA2 SETD7 CKM MTFMT PPIB UBE2NL P4HB RPL30 ANXA11 ACBD6 CDH15 USP3 GALNT2 FGFR3 ALG13 MIF PCCB CTNNBIP1 ANK1 SELENON EIF1AD TIMM23 NDUFS8 USP28 HBE1 COX7A1 PI4K2B LIPG TPD52L1 SUCLG1 GADD45B RPS27L TLR6 IVD PDK4 CDIPT TYW2 DMAC2L MRPS34 EIF3B DDX5 FLNC PLS3 ATP6V0D1 MRPS17 EDN1 PDK1 HSF2 ETNK2 ART3 GTF2F1 UIMC1 CPXM1 CTSV HRH1 RPL32 SPTLC1 DIABLO PDLIM5 INS CYP20A1 IFNAR2 ATP5F1B PCTP SERPINA5 ACSL1 ANKRD9 ASCL2 TIMM50 CYP17A1 B4GALT4 CES2 MMP17 PDPR SLC5A2 IL2RG SMC3 RAB2A TOP1 MRPL49 SP2 CDC25A GLTP YWHAB EIF4G2 CST7 COX6B2 CPA1 RXRB ITGA7 KAT8 STAT2 RPS3 HSPA5 COX5A SYTL2 MTHFD1 HK2 MAPK1 PGM2 RPE SLC16A1 CLYBL NDUFA10 JAK1 MED27 RPS28 ACTR1B SNRPG CEBPA AZIN1 BGN COX6B1 ATG9A ACSL6 CMAS PPP3CA CASP4 SPOCK2 DES COMMD9 ATP5MF KDM6A SCAMP4 ANXA4 CPT1B CCN5 LRAT NR3C1 CTSK ADRA1B ENSA GBE1 SDHC CHST14 PPP1R3C LUM H1-3 FLT3 SCD PTH1R RPL21 MATN2 TCF20 HAX1 ZNF7 HSPE1 OSGEPL1 CHRNG CCT5 MYL11 ACTB PRKAG2 PSMD4 AKR1A1 LMNB2 CSNK2A1 SPATS2 ITGA5 GHRL NPTN HMGCS1 CNTF ROCK2 TRIM21 PABPC4 ENO1 SNX3 TEX264 PIGM KLHL40 S100A12 RPL18 MFRP L2HGDH GNPTAB TUBB3 THRAP3 UBE2J2 FNDC4 RPLP1 PTGER1 NEK3 TUBE1 TPM1 COX8A THOC3 OXT ABCD4 BAX RPL7A WARS1 WWOX GAA MRPL16 CDC42 PIGY PDCD6 CNOT6 BCAT2 RANGAP1 TEX261 ATP5F1A AK3 OGDH C1orf35 NDUFA7 HCFC1 IGFBP4 CRLS1 SPSB3 TBCD FZD4 CS ACACB SSBP1 HSBP1 SRF GPLD1 GRHPR ACTG2 AMIGO2 EEF2KMT SALL1 TRIP4 ATP5F1E RPS9 CYBA GALNT11 ITGA6 SPSB1 PSMA1 GABARAP ARPC5 SLC25A5 TUBGCP6 MRPS9 VAMP2 CAMK2G VTN EID1 ITGB1BP1 MAP4K1 CRHR2 ADRB1 METAP1 RPS6KA5 MGA DNAJB12 PCCA NR1H3 CAPN3 MYOM3 POLM CAPN6 MYH4 AP1S1 DHX8 NDUFB6 NDUFA6 PLP1 SLC1A4 NFIC CIDEB DCN TLX2 CDKN1C RPS23 LDHB VDAC1 PRNP RPS19 PVALB ASL UQCRC2 BLVRB IFT20 DAZAP2 SOCS3 ELF2 ATP5IF1 TMEM132A DUSP9 G6PD HIF1A ALDH2 ADORA3 CTSH CD151 MYEF2 SDF2 FASN CHSY3 MT2A CAB39 DCP1B PITPNM1 TIMP2 TGFB3 FBXO15 CD34 IGDCC3 CFI PTTG1IP PCOLCE2 SF3B6 GNPTG SMAD6 SUMO1 TULP3 PTPRS CDH4 PSMD3 TAGLN DMBT1 ZNF768 COL6A1 ALG3 ZEB2 IGFBP2 GLCCI1 COL12A1 ATP6V0A2 VDR HIPK3 CDH13 ATP2A1 CDC37 CYB5R1 COL4A6 KGD4 CDK4 ZNF354A RIPK1 ORMDL1 PPP2R5A GAL AHSP CPA5 GRPEL1 LGALS12 AVPR2 TAP2 CD68 SORBS2 GRK3 HTRA1 COL4A2 ELP6 CCKBR EMC3 HSD3B7 F2RL2 CFD ITPR1 PTPN7 PGM1 GLB1 BOLA1 NR2C2 ST6GALNAC2 PRKAG1 KRT8 LIPE CRYZL1 GPI TCF12 MED1 PSMA6 APOA2 SEC14L2 PBX1 RPL9 ST8SIA4 SDC3 MTFR1 SLC25A3 ACAA2 AGPAT1 PYCARD NBL1 ABCC3 AGL GYG2 DNAJC10 NPY U2AF1 SEMA6A MTCH2 PPWD1 MRPS18B POFUT3 PTTG1 GPR6 NOTCH4 MRPL13 ST3GAL5 CDK5 CACNA1D CLNS1A FAM107B ACADSB FOXRED2 NGLY1 ALDH1A3 APOL6 OGFOD2 ATP5PD PINK1 RPL35 ATP6V1B2 AANAT CAPNS1 MATR3 APOA4 TJP3 CCT6B FADS6 ATP5ME CLIC5 NDUFS2 TDG COL8A2 LCOR TRIM38 ATP6V1E1 CYB561D2 NFXL1 SDHD SOX6 MRPL27 CKMT2 RPL26 UNC45A F3 PGM2L1 SDC2 RPS6 TLR5 MRPL30 POMC DLK1 TF ADRA2A XBP1 CDK2 MSTN MRPL9 GFPT1 PPP2CA PFKM PFKFB3 NHERF1 PDLIM7 IRF9 RPL36AL RPS13 NDUFB4 SUCLG2 S100A4 HS3ST3B1 CRYAB PLCD4 RPL4 FGFR4 ACTG1 MAN2C1 SLC25A12 MT-CYB FKBP8 SELENBP1 GM2A PLAU MRPS26 CTBP1 LSM1 PSMA3 GNAS PAM ADAT2 NME6 MT1E FADD ECHDC1 OXA1L SNX9 EPCAM SELP UBA1 TGDS PLTP CRYAA MRPL1 CRYBB2 LMNA MRPL43 DNAJC7 ADRA2B ID2 MPI PSMC5 DNAJC4 PIGS MYOD1 GDF7 TLE6 GPRASP1 PFN1 DHRS7B NASP RXRA ICAM1 CHKB C1GALT1C1 ITGA2B CCR10 CAV2 RHOA ESS2 ACTA2 AKR7A2 KLF16 TRIM37 GDF1 ME3 GSTP1 HAPLN4 RPS12 SLC35B1 SERPINB4 ZFYVE26 PIP4K2B ACTN2 TAF6 UCP2 EVC2 CFL2 DTX2 CXADR GPC2 TBCE IDH2 GPC4 SCAMP1 MED23 MYOM2 ALDH1A2 PLOD2 RSU1 MAPK14 COL13A1 SLC16A6 PPARA PGAM1 PDE1B SDC4 S100A11 DAXX DUSP1 NID1 S100A5 FXYD1 UQCR11 SELENOF ATP6V0C MRPL4 POMGNT2 FHL1 PC SET TUBA3E DCXR SLC27A1 EIF4A3 UBE2T CDK5R2 RPLP0 CHRNA1 CAPN1 BMP5 DNAJC16 COPS2 CREM PSMB7 EEF1B2 MGAT2 NAE1 HCRTR1 ANXA7 EFNA4 HABP4 XK APOA1 DDA1 TNFRSF6B VCL PSMB8 TMOD1 RNF20 ACP4 MRPL41 HADHB LEPROTL1 NCF1 PEMT CAT PLD1 B4GALT1 PLXDC1 MDH2 POLR3C MSC SCD5 CLCN2 RPL10 TUBG1 GMDS ATP5MC1 FOXO4 RPL24 RPS11 SELENOW MYOZ1 NKX1-2 CKS2 LRRFIP1 MARK4 CHRNA7 SPARC PI4KA FUT8 ZYX GDAP1 H2BC21 MTIF2 NPM3 HMGB2 HS3ST6 M6PR FURIN GSTM3 MDFI ID1 C1QTNF3 RPL14 MSR1 EGR2 PIK3R1 PKM ANXA6 PEPD CALR BAK1 B3GAT3 FOS NDST2 TSG101 SULT2B1 MCF2L PMF1 PRDX5 SUPT7L SERPINE1 HK1 TIMM22 MYL9 CFLAR TNNI2 CACNA2D1 MYH3 NDUFB8 PRKACB THBS2 PKIB NDUFB5 SMPX CTSW IRF1 NDUFA2 PPP1CB HMGCR CARHSP1 UGGT2 HNRNPH3 HES6 ATF3 DGAT2 MYL2 EIF2AK3 NDUFAF2 FDFT1 MRPL39 FBN1 IGF2R NDRG2 ATP1A2 PKNOX1 B2M WNT11 STIP1 LMOD2 ST3GAL3 GHR ASS1 CSN2 ATP5PF CALCRL EIF4E2 PLB1 CYCS IFT122 SLC7A7 NOTCH2 CD200 IGFBP5 AKAP7 PAX7 SERPINB10 CTSB MT-CO3 SLC22A6 SLC25A11 ATP6AP1 ATP6V0B SLAMF1 ATP1A1 DDAH2 B3GAT1 FTH1 ALDOB TLR4 CAV1 TIRAP MRPS11 ERCC3 HSF2BP SEMA4B PMPCB RPL34 RAB28 NDUFV2 HEYL PRM2 PCK1 NUP43 SOD1 IRF5 CALM3 SLC12A2 TPPP DBI STAT3 ARPP19 MRPL36 CDKN1A PTGIS RHOT2 SLC35A1 RNF4 TOPBP1 CHRNB2 ACAA1 RRP1 SFRP2 MET PSMC1 MAPRE2 GPC3 ITGA10 EMC8 ANKRD1 FAAH SYNPO RAPGEF2 SLA NMRK2 ZNF750 SORBS1 GIPC1 NCF2 PLCB4 B3GLCT PRSS23 DNAJC15 ITGAV UBE2V2 ATP6V1H TBP DNPH1 LOXL3 MICAL2 NAMPT ANXA8L1 SRRT ME1 RORC PLIN2 MLN ODC1 MYO18A GCAT NID2 TUBD1 CHST1 SRGN EIF4EBP1 TUBB4B CACNG8 TMOD2 NR1H2 DNAJB14 SNTB1 NUP85 TUBA3C ITGAL COX6A1 AHSA1 DPM3 NFYA CHGA JUNB HSPG2 DDX3X SBNO1 ZFAND5 JUN ACR LIN7C MT-CO1 PIGL PI4KB RPS5 PRICKLE3 FECH PEX19 GALNT12 DNAJC3 FNDC1 VPS26C RTN4 PDE6D PLOD3 TRH RAB3IL1 AKT1 HCRT RAN SOD2 SLC12A7 CACNB2 DNAJC11 GATA3 BCAP29 TUFM RPL7 DSTN CHRNA3 HDHD2 PARK7 CASP7 CHST2 HDAC11 CA2 DTX3 MEA1 NAGLU ADAMTS1 HSPA2 TNNT3 PMP22 TBCA GEM TMSB10 ACTC1 TUBA8 EPHB4 ZER1 GALNT7 AMH MT-ATP6 MRPS14 GSN FASTK FN1 GOT2 RPL5 MPDU1 MYOZ2 GABARAPL1 UBE2H ECM2 DDX39A COXFA4L2 SMAD2 PHYH PSMD7 ATP5MC3 FZD3 LOX CTNNBL1 AKAP8 THBS4 GHITM MRPL45 IMPA1 PSMB2 IL13 RPL8 AIP PSMC2 SLC5A10 LYVE1 PSME1 PLCD1 PRKCD TLN1 ATPAF2 MMP23B GUSB CHI3L1 LARGE1 CAVIN3 RPS4Y1 SERPINH1 COL2A1 ACADM POFUT1 NDUFA8 PCK2 DPM1 NNT CYP51A1 HSD17B1 OSBPL2 ACOT11 BCAP31 TGOLN2 HSPA1L SF1 DNAJA2 ING2 IGFBP3 BPGM PCDH12 PXMP2 USF1 CROT MYO9A MYLK2 CNKSR1 ITGB1 CTSA MYOM1 BAMBI HADH NDUFS7 TARS3 LEAP2 HSPB3 RNF5 MLC1 FOXH1 CTSS PRICKLE4 NDUFA12 CTSC KCNJ11 STAT5A CLCN7 HDAC3 ATP6V1D NDUFV1 USP22 TRAPPC6A HIGD1A AGO2 YWHAZ DBNL LMAN2L CA3 MSN POMGNT1 ADAMTS5 STMN1 NFKB1 GNG5 NUP188 TNXB SGSH MYL6 PTGER4 SLC2A3 CHMP1A HDAC8 PRRX2 DLD S100G LBR GANC IGF1R RPLP2 COQ8A ACADS NARF MYH2 FARP1 FCGRT PITPNA S100A1 TUBA4A P2RY2 MSS51 HDAC1 FTL EIF5A IVNS1ABP CCDC51 HSPD1 MRPL20 NLE1 PSMD2 ASB12 EIF2B2 TSFM KCNN3 HEATR5B ATF4 ATP5MG NDUFA11 MGAT1 FLNA TCF4 ZNF22 B3GALT6 DARS2 ARHGDIB FOXC2 NUP58 COQ3 MRPL11 FZD7 COL4A1 NEXN PIGV LAMC1 EIF6 RPS14 HRC PSMB10 ADORA2A ACSM3 MPG SPTBN1 SLC16A7 CEBPZ COX7A2L FAP SP1 GANAB ACTA1 USP5 DYNLT1 FDXR HSP90AA1 PIGH PES1 HPSE AMPD1 ABCC1 NDUFB7 ZFYVE9 COL4A4 MT-ND4L MAN2A2 TWF2 ING4 ANKRD49 CSDE1 DNAJB9 ACO2 EMP3 HYAL2 PSMB4 NPBWR1 RPS7 RPS8 GSK3A MRPL52 AKR1C4 UCP3 PLIN1 GPX4 ACO1 CAMK2A MT-ND4 LEP KANK1 SMTNL2 MRPL57 RPS24 SNW1 SOCS2 PSMA7 ACSL5 SMTN FZD10 FABP5 GUCA1A PROCR PSME3IP1 PSMA5 ELOVL2 ATP2A3 ERCC1 MOSPD1 HCFC1R1 SULT1A1 PSMB9 HS3ST2 HSF1 PAMR1 HAS3 PDE2A ACBD7 ACSM1 MYO1A CRABP2 ATP5PO XYLT2 ATCAY ASB8 TBC1D4 ADAMTSL4 TIMP3 PLXNB3 SPARCL1 MDH1 IFIT3 PKIG PRDX6 NRAP PPIA PIGT PITPNM2 SFPQ CEACAM8 DDX20 PDS5B GDI2 TMOD3 PPP1R12A COL6A3 MAPKAPK3 MTMR1 EIF3C CLCN4 LDB3 MGAT4A IDS IMP3 PSMD6 AGRP RPSA IDUA SURF1 RPL27 TOMM40L KCNK12 PKIA GABBR1 TPM2 COL1A1 PAX3 CBX5 BCAS2 TP53 PRPF31 SLC25A10 GLB1L MAOB TBCB CCNG1 MUSK ORMDL3 NDUFA3 SFRP1 SELPLG HSPA8 PHB1 LTBP3 RPS18 GYS1 AIFM2 RETREG1 NDOR1 BTG1 ADHFE1 AMY2A HEATR1 PSMD14 RPL17 THRSP BCL2A1 BMX PRKAG3 CDH7 ZNF467 UQCRFS1 LSM5 TRAP1 CFL1 RAD23B FKBP11 ATP1A3 TTBK2 HES1 B3GNT6 FCGR2B ACLY NCAM1 YBX3 PRPF19 NTRK1 EPB41 CRYZ METTL15 PIGN USF2 EZR TMEM41A SPDEF UHMK1 PTRH2 ELL2 NUP93 ITGAE AKAP10 ATP1B1 CARD11 LGALS9 ATP2B4 LZTFL1 DDX56 VEGFC LMO7 LMOD1 PGRMC1 CSRP3 ATP6V1F HSPA9 FGF3 ADAM10 AARSD1 ATP8A1 C1QTNF2 ADAMTS4 SPP1 BECN1 ANXA3 IGFBP6 RPS27A TGFB1I1 SLC2A4 RASD2 SFRP5 APOBEC2 EIF3I TUBG2 PIK3CA SELL CREBBP RPS16 GPX3 PSMB3 B3GALNT1 PSMD13 GALNT1 PRKACA MYL6B INSR S100A10 FBRS MMP16 PSEN1 BIRC3 CEPT1 SLC25A25 RPL6 MTM1 UBE2B UBA2 PGF TRIM14 TNNC1 LEPROT RPS3A SHISA2 DNAJC17 ABCG2 ATP6V1C1 ANP32B EBP TFRC PSMF1 CREB3 PRKAB1 LARGE2 ETFA CD40 PDIA3 KDM3B MYBPHL CACNA1C EIF3E THRA MSRA NPR2 SMURF2 MRPL12 ADRA1A ITGB6 ALDOC LCAT POMP SLC37A4 IFNAR1 GRB14 PLD2 TADA3 CEACAM6 NDUFC1 CIDEA ATL2 PPP6C CTCF HAGH SLC1A5 RAC2 LPO DDO IDO1 MRPL18 SEMA3C HMGCL ANKRD17 ANXA2 PASK PDHA1 TRIM54 FKBP4 TPPP3 LGALS1 ST3GAL4 ATP6V0A1 POLR1E ADPRS SLC31A2 MRC2 NOD1 IL6R GRB2 TREM1 GPR68 AMD1 BDH1 UBE3A FBP1 IFRD1 MT-CO2 RAB21 HOXC8 CPE LAMA5 TMOD4 USP33 CAST CPT2 ZNF184 SMS KLHL41 TANK DNAJB2 CARD9 RPS15A CHRNA5 TCFL5 NDUFS1 MLLT11 ELOVL5 KCNN1 DGKH ORMDL2 RUVBL2 ACVR1 MRPL3 MC1R SRPX ALDH6A1 UBE2L6 CTU2 DNAJB11 SLC16A5 CTSZ HEXA RGS2 LRP5 DAG1 FBL DLAT PSMD12 NEB FAHD2A TINF2 SESN1 DNAJC5 GALT EIF2A EMD KDELR2 UBA6 ACSS1 GPR132 FSTL1 GALC LGALS3BP DNAJB1 ELF3 CASP6 PSMA2 SON FADS2 RNF2 LCMT1 SDS RARA COMP GPX7 RAF1 TMSB4X LTF RAC1 MMP9 MTPN ARHGDIA TUFT1 LMAN1 SP140 TIMP4 GALK2 OSGIN2 ASPHD2 FST ALDH1A1 CCT4 DUSP11 NDUFV3 P2RY1 MYLK4 TGIF1 MEF2C PISD SERP1 GLUD1 TLR3 MYOC DTX1 PIP4K2A MYO9B PRKAA1 COL5A3 G3BP1 SCAMP3 HLF LAMA4 ADPRHL1 OAZ1 FHL2 SYNGR2 APOM CERT1 KCNMA1 C7 EIF2B3 UBL5 LGALS3 DNAJA1 SKI KCNK15 UBE2E3 CNN1 DDX19A RARS1 COQ7 AGTR1 NDUFAB1 SELENOK CEBPB DNAJC12 TNNC2 DNAJC19 CHID1 CYC1 CCBE1 ATP6V0E1 CACNB3 RIDA PSMC4 MAP4 HDAC5 FZD9 ITGA11 THBS3 TRIM50 ISYNA1 MSRB1 GFOD2 PRCP CRAT ZNF212 SERP2 TIMP1 SLC16A3 MAN2B1 RPS4X PDGFRL DFFB LAMB3 KIT MYF6 CHRND COL6A2 ALDOA RPL15 GAST TARS2 ECT2 POFUT2 WASF2 UBTD2 CALD1 TMEM54 DMTN SCAP OSBP GPD1L MBP TUBA1B FRMD8 TECRL HOXC6 PSMA4 MAN2A1 USP38 MADCAM1 SDC1 CSF1R MCAM PLP2 NDUFB9 GAPDH DAD1 THBS1 ICAM3 PSMD8 MMP2 CTSF MT-ND2 AGER GYG1 COL4A3 IGF1 TMEM59L APRT MAP1B CSNK2A2 COPZ1 PDHB CCR1 WNT9A MKNK1 PRKD1 ATP6V1A FBP2 CRYBB1 HMGB1 RDH5 TGM2 ACHE MYBBP1A B4GALT7 TGFB1 SERPINB6 POMT2 FUT2 SLC8A3 PRDX3 CRTC1 YWHAG TRAFD1 TUBA3D AXL GABRQ OVGP1 RRAS2 TGFBR2 RBM3 HSPA13 NFYC LOXL4 MYH7 RPS17 DNAJA4 ST8SIA2 FZD1 CASP8 MRE11 CAPZB PGLS NT5C2 SLC2A6 CLU SELENOP BMPR2 EIF4B DNAJC14 RRP9 UTS2R MITF MYO6 EEF1A1 MAPRE3 MED17 FDX1 IDH3A PSMD1 PTPRCAP MGP MFGE8 ATF7 TFAM IDH3B GRB10 FABP3 S100A16 BAP1 PDK2 FOXK2 HCN2 VEGFD LIMS2 RPL37A COXFA4 ALS2 CD36 CCT6A VEGFA ATP2B1 NPM1 CYP2J2 VCAM1 FGF11 PEX16 IFT172 QKI MYLK C1QBP ADRB3 NAGPA PDK3 HSPH1 COL4A5 FMOD P4HA1 ANKRD11 TNNI3 CHRNE TSPAN7 TPI1 MRPL32 MYL4 KLF7 UBC RPL37 LMO4 GAMT PABPC1 NDUFA9 CLCN1 CKB ACVR2A ALG5 ADIPOR1 PHGDH UBA7 STAR CTRC SENP6 ENO2 PRSS27 ATP1B3 ST8SIA5 ACACA GRK2 DUSP23 OBSCN FZD2 MT-ND5 DNAJC13 COMMD5 FLCN LONP1 CXCR6 HSPB1 IRAK1 MED13 MRPL22 DTNB IGF2 LASP1 EXT2 IDH3G PSMD9 COX6A2 MYH1 DNAJC5G AVP PBXIP1 NFU1 LIG3 CTSD APTX HOOK2 PLOD1 TMCC3 SREBF1 HINT2 AMIGO1 HSPB2 NAGK MED22 SLC13A2 LDLR RRAD GABPA PSMD5 KCNMB4 EMP2 CYP1A1 TIE1 E4F1 OGG1 DNAJA3 COPS4 CCN2 DYNLL1 TCAP LRRC2 TRMT1 COL9A2 TMX4 MYOT PLCG1 SLC6A17 AGO3 NOL6 ANGPT1 RPL36A ATP5F1D TXNRD3 PGR YEATS2 PRKDC GNPAT NCBP2 FBXO7 MYH9 PCOLCE PDLIM3 TPM3 AGPAT4 UBE4A SP3 PYCR2 SSR4 FABP4 SERPINI1 AUP1 RPS21 YARS2 DKK3 PIGQ SERPINB5 SLC2A1 LGALS4 SQSTM1 ASNS ACTN3 COX7A2 KLF13 SEC13 PRDX1 ST3GAL6 RPL18A GTF2F2 EIF1B HDGF DMD MAN1B1 FSCN1 GMPPA FABP7 LTB4R CLIC4 TNNT2 PFKFB1 NCOA2 PTMA PLCB3 ATP6V1G1 UXS1 CTRB1 ECE2 RPL31 HADHA ADSS2 UBE3B ETFDH NAT9 ASB5 YY1 PDP1 KERA PGK1 FGF1 MAPK6 FHL3 CHODL HSPA12B COA4 DECR2 PRDX2 RNPEPL1 EIF5 SMAD4 DTD1 PSMB6 G0S2 TYRO3
